Paper: PMC7463107
Gene lists read by software from the paper's tables and supplementary files (Rummagene). Names were converted to human gene symbols, whatever the organism studied; row order is not kept.

Column: 41423_2020_Article_530.nxml--Gene
Caption: inflammation. Genetically speaking, these are hereditary disorders, andto date, more than 40 genes (Table **1**)  Genes involved in autoinflammatory diseases and their pattern of inheritanceADA2ADGRE2AP1S3CARD14DDX58DNASE2HLA-BHLA-DRB1MDA5IL-10IL-10 receptorIL-1 receptor antagonistIL-36 receptor antagonistLACC1/FAMINLipin 2Pyrin/marenostrinMevalonate kinaseNLRC4NLRP12Cryopyrin/NLRP3NLRP7NOD2OUTLINPLCγ2POLA1POMPImmunoproteasome subunitsImmunoproteasome β5i subunitPSMG2PSTPIP1HOIL-1HOIPSH3BP2hENT3STINGA20TNFRSF11ATNFR1TRNT1UPS18WDR1
Genes (35): AP1S3 ADGRE2 IL36RN NLRP12 LPIN2 RBCK1 MVK IL10 CARD14 STING1 NLRP3 NOD2 PSMG2 RNF31 TRNT1 SH3BP2 TNFAIP3 PLCG2 SLC29A3 PSMB8 NLRP7 TNFRSF1A DNASE2 TNFRSF11A RIGI LACC1 POLA1 WDR1 POMP IL1RN MEFV ADA2 PSTPIP1 NLRC4 IFIH1

Column: 41423_2020_Article_530.nxml--Protein
Genes (27): DNASE2 NLRC4 TRNT1 SH3BP2 AP1S3 NOD2 ADGRE2 TNFRSF1A NLRP7 IFIH1 TNFAIP3 POMP CARD14 RIGI HLA-DRB1 IL10 STING1 PSMG2 PSTPIP1 TNFRSF11A RNF31 NLRP12 RBCK1 HLA-B POLA1 WDR1 ADA2
